Paper: PMC7216168
Source: Rummagene, which extracts columns of genes from supplementary tables. Genes are given as human symbols even where the study used another organism, and not in the table's order.

Column: ijms-21-02945.nxml--Metabolic_Enzyme
Genes (8): CYP1B1 CYP2D6 CYP1A1 CYP2C19 CYP3A4 NQO1 CYP2B6 CYP2C9
